Paper: PMC7981264 (part 1 of 6)
Source: Rummagene, which extracts columns of genes from supplementary tables. Genes are given as human symbols even where the study used another organism, and not in the table's order.

Column: NIHMS1666748-supplement-1666748_Supp_Data9.xlsx-Terms_with_Genes_up_grade_LUAD-Symbol
Caption: for each proteomic signature of grade or stage (Fig. 5a and Fig. S9 and **Supplementary Data 9**)
Genes (799): AATF, ABCA1, ABCE1, ABCF2, ACOT7, ACSL3, ACSL4, ADAMTS2, ADGRE2, ADPGK, AGK, AHNAK2, AHSA1, AIMP1, AKAP8, AKAP8L, ALG8, ALG9, ANAPC10, ANAPC11, ANKRD17, ANLN, ANPEP, AP4E1, APOL2, APP, ARG2, ARHGAP5, ARID3A, ARIH1, ASNS, ATAD2, ATAD2B, ATAD3A, ATAD3B, ATP13A1, ATP1B3, ATP5MK, ATP6V1A, ATP6V1C1, ATP6V1G1, ATXN2L, BAG6, BAZ1A, BCL2L2, BCL3, BICD1, BLM, BMP1, BMS1, BOP1, BPNT2, BRAP, BRIX1, BTAF1, BTF3, BYSL, C1QC, CAD, CALU, CAPRIN1, CARM1, CASP2, CCDC80, CCDC90B, CCM2, CCNA2, CCNB1, CCNK, CCR1, CCT3, CCT6A, CCT7, CCT8, CD274, CD276, CD300A, CDC37, CDCA5, CDK1, CDK12, CDK7, CEBPZ, CENPF, CEP170, CEP55, CGAS, CHAF1B, CHD1, CHEK1, CHEK2, CHLSN, CHORDC1, CHPF, CHST15, CHSY1, CHUK, CIAO1, CILP, CIP2A, CISD2, CKAP2, CKS1B, CKS2, CLIP1, CLNS1A, CLPB, CLPP, CNOT11, COL11A1, COL12A1, COL1A1, COL1A2, COL3A1, COL5A1, COL5A2, COLGALT1, COXFA4L3, CPD, CPSF4, CRTAP, CS, CSDE1, CSE1L, CTHRC1, CTSC, CTSK, CTU2, CUEDC2, CUL1, CWC25, CYBA, CYBB, DAP3, DCAF13, DCK, DDX10, DDX11, DDX18, DDX20, DDX21, DDX27, DDX39A, DDX41, DDX49, DDX5, DDX50, DDX52, DDX54, DDX56, DENR, DERL1, DHFR, DHPS, DHX37, DICER1, DLGAP5, DNAJA1, DNAJC2, DNAJC7, DNAJC9, DNMT1, DNMT3A, DNTTIP2, DOHH, DRG1, DUT, ECT2, EEF1AKMT2, EEF1D, EEF2, EIF1, EIF2S1, EIF2S2, EIF2S3, EIF3B, EIF3D, EIF3E, EIF3F, EIF3G, EIF3H, EIF3I, EIF3J, EIF3L, EIF3M, EIF4A1, EIF4G1, EIF4H, EIF5B, ELL, EMC10, EMG1, ERAL1, ERO1A, ERRFI1, ESCO1, ETHE1, EXOSC2, EXOSC5, EXOSC6, EXOSC7, EXTL3, EZH2, FAM162A, FAM3C, FAM50A, FANCI, FAP, FASTKD4, FCER1G, FCGR1A, FCGR2A, FCGR2B, FCGR3A, FEN1, FEZ2, FKBP10, FKBP14, FKBP5, FKBP9, FN1, FNDC3B, FOSL2, FOXK1, FOXRED1, FRYL, G3BP1, G3BP2, GAP43, GART, GATAD2A, GBF1, GBP1, GBP2, GBP3, GBP5, GCN1, GEMIN4, GFM1, GINS2, GINS3, GLMN, GLRX3, GNL3, GNL3L, GNPNAT1, GOLIM4, GPATCH11, GPATCH4, GPC6, GPI, GPR180, GPX7, GRB2, GRK2, GRPEL1, GRSF1, GRWD1, GSTCD, GTPBP10, GTSE1, HAPLN3, HAUS1, HAUS2, HAUS3, HAUS4, HAUS6, HAUS7, HAUS8, HCK, HEATR1, HERC6, HIGD1A, HK2, HK3, HLA-A, HLA-B, HLA-C, HMOX2, HOMER3, HSP90AA1, HSP90AB1, HSPA14, HSPA4, HSPA9, HSPD1, HSPH1, HTRA3, IDH2, IFI44, IFI44L, IFIT3, IFRD1, IKBIP, IMP3, IMP4, IMPDH1, IMPDH2, INHBA, IPO11, IPO4, IPO5, IQGAP3, IRGQ, ISG15, ITGA11, ITGA5, ITGAD, ITGAE, ITGAM, ITGB2, JMJD6, JPT1, KCMF1, KCTD5, KDM3A, KIF11, KIF22, KIF23, KIF2C, KIF4A, KIFBP, KLHDC7B, KNTC1, KPNA1, KPNA2, KPNA3, KPNB1, KRI1, KRIT1, KRR1, LARP1, LARP1B, LARP4, LARP7, LCP2, LDHA, LDHC, LETM1, LGALS1, LIG1, LILRB4, LIMK1, LLPH, LONP1, LOXL2, LRPPRC, LRRC15, LRRC59, LTV1, LYAR, LYN, MAD2L1, MALT1, MAN2A1, MAN2A2, MAP2K1, MCM2, MCM3, MCM4, MCM5, MCM6, MCM7, MCMBP, MCTS1, MCUR1, MDC1, MEA1, MED7, METTL1, MGAT5, MIMS1, MINPP1, MKI67, MMP14, MMS19, MPHOSPH10, MPHOSPH6, MRPL1, MRPL10, MRPL12, MRPL13, MRPL15, MRPL19, MRPL2, MRPL20, MRPL22, MRPL30, MRPL32, MRPL37, MRPL40, MRPL44, MRPL46, MRPL51, MRPL55, MRPS18A, MRPS23, MRPS28, MRPS34, MRPS5, MRTO4, MT1A, MT1E, MT1X, MT2A, MTCL1, MTCL2, MTERF3, MTHFD1, MTHFD1L, MTHFD2, MTPN, MTRF1L, MXRA5, MYO1E, MYO5A, NAA10, NAA15, NAA20, NAA25, NAA50, NAMPT, NARF, NASP, NAT10, NAV3, NBN, NCAPD2, NCAPG, NCAPH, NCAPH2, NCLN, NDC80, NEDD1, NFXL1, NGDN, NIFK, NIP7, NKRF, NLN, NME1, NME2, NOB1, NOC2L, NOL10, NOL11, NOL6, NOL9, NOLC1, NOM1, NOP14, NOP2, NPM1, NPM3, NRBF2, NRBP1, NRDC, NRP2, NT5C3A, NT5DC3, NTMT1, NUDCD1, NUDT1, NUDT2, NUFIP2, NUSAP1, OAS3, OGA, OGFOD3, OLA1, OSBPL8, OTUD6B, P3H1, P3H3, P3H4, P4HA1, P4HA2, PABPC1, PABPC3, PABPN1, PAICS, PAK2, PANX1, PARP12, PATL1, PCDH7, PCLAF, PCNA, PDCD11, PDCD2L, PDCL3, PDRG1, PES1, PFDN2, PFDN5, PFDN6, PGAM1, PGAM2, PGAM5, PGP, PIH1D1, PIK3AP1, PKM, PKMYT1, PLA2G4C, PLAU, PLAUR, PLIN2, PLOD1, PLOD2, PLOD3, PLP2, PLPP6, PLSCR1, PNO1, PNPLA8, PNPT1, POGLUT2, POLD1, POLD2, POLD3, POLR1A, POLR1B, POLR1E, POLR1F, POLR2E, POLRMT, POP1, POP4, PPAT, PPFIA1, PPFIA4, PPIF, PPM1G, PPP1R14B, PPP1R18, PPP6R3, PRC1, PRIM1, PRIM2, PRMT3, PRORP, PRRC2A, PRRC2C, PSAT1, PSMA3, PSMA4, PSMA5, PSMA6, PSMA7, PSMB1, PSMD6, PSME2, PSME3, PSME4, PSPH, PTAFR, PTPN22, PTPRJ, PTRH2, PTS, PUS1, PUS7, PWP2, RAB10, RAB31, RABEPK, RACGAP1, RANBP6, RAP1GDS1, RBAK, RBPJ, RCL1, RECQL, REXO4, RFC2, RFC3, RFC4, RFC5, RHBDF2, RIPK2, RNASEH1, RNASEH2B, RNF213, RPAP3, RPL10A, RPL11, RPL12, RPL5, RPL7L1, RPP30, RPP38, RPP40, RPS16, RPS17, RPS2, RPS21, RPS24, RPS25, RPS26, RPS28, RPS3A, RPS4X, RPS4Y1, RPS5, RRM1, RRM2, RRN3, RRP12, RRP1B, RRP7A, RRP9, RSL1D1, SAMD4B, SAMSN1, SCO2, SDAD1, SEC11A, SEC23A, SEC24D, SELENOK, SELENOS, SERPINH1, SFRP4, SFXN1, SGPL1, SGTA, SH3PXD2A, SH3PXD2B, SHMT2, SIPA1, SIPA1L1, SLC16A3, SLC25A10, SLC25A19, SLC25A22, SLC25A25, SLC25A26, SLC25A3, SLC25A32, SLC25A40, SLC25A5, SLC25A6, SLC27A4, SLC2A3, SLC2A5, SLC38A1, SLC3A2, SLC4A1AP, SLC5A3, SLC7A1, SLC7A5, SLC8A1, SLIRP, SMC2, SMC4, SMG9, SMN1, SND1, SNX6, SPAG5, SPATS2L, SPC24, SPC25, SPRR2D, SRFBP1, SRP19, SRP54, SRP68, SRP72, SRPK1, SRPK2, SRPX2, SSH1, SSR1, STARD3, STAT1, STMN3, STOML2, STRAP, STT3A, SUGP2, SULF1, TACC3, TAP1, TAP2, TAPBP, TARS1, TBL3, TCP1, TDP1, THBS1, THBS2, THG1L, THOC3, THOP1, TIMM23, TIMM44, TIMM50, TIMMDC1, TK1, TMEM65, TMEM70, TMPO, TMTC3, TNC, TNFAIP2, TNFAIP3, TNFRSF21, TNFRSF6B, TNPO2, TNPO3, TNRC6A, TOMM22, TOMM40, TOMM5, TOP1, TOP2A, TOR1A, TPX2, TRAFD1, TRIP13, TRMT1, TRMT61B, TRNT1, TRUB2, TSR1, TTI1, TTI2, TTK, TTL, TUBB, TUBB3, TUBB6, TUBG1, TUT7, TXNDC9, TYMP, UBA6, UBAP2, UBE2A, UBE2C, UBE2K, UBE2S, UBE2T, UBE3C, UBQLN2, UHRF1, UNG, UPF1, UPP1, URGCP, URI1, USP15, USP27X, USP39, UTP11, UTP14A, UTP15, UTP18, UTP20, UTP3, UTP4, UTP6, UXT, VBP1, VEGFA, VMP1, WARS1, WASHC4, WDHD1, WDR12, WDR3, WDR36, WDR4, WDR43, WDR74, WDR75, XPO5, XPOT, YBEY, YBX1, YBX2, YME1L1, YRDC, YTHDF1, YTHDF3, YWHAG, ZBTB21, ZC3HAV1, ZNF277, ZNF532, ZNF581, ZNF598, ZNRD2, ZPR1, ZW10, ZWILCH, ZWINT

Column: NIHMS1666748-supplement-1666748_Supp_Data9.xlsx-Terms_with_Genes_dn_grade_LUAD-Symbol
Caption: for each proteomic signature of grade or stage (Fig. 5a and Fig. S9 and **Supplementary Data 9**)
Genes (871): A2M, ABAT, ABCA3, ABCA6, ABCA8, ABCC4, ABI2, ABI3BP, ABLIM1, ABLIM2, ABLIM3, ABTB1, ACADM, ACADVL, ACOX2, ACSM3, ACSS1, ADAMTSL2, ADAMTSL3, ADAMTSL5, ADARB1, ADD1, ADD2, ADD3, ADH1A, ADH1B, ADH1C, ADH4, ADH5, ADH7, ADIRF, AFDN, AFMID, AGA, AGER, AGL, AGO1, AGO3, AGO4, AGR3, AGRN, AGT, AGTRAP, AHCYL1, AHCYL2, AHNAK, AHSP, AK1, AK7, AK8, AKR1C3, AKR1C4, AKR7A2, ALAD, ALCAM, ALDH1A1, ALDH1A2, ALDH2, ALDH3A1, ALDH3A2, ALDH3B1, ALDH9A1, ANG, ANGPT1, ANK1, ANK2, ANKFY1, ANKMY2, ANO9, ANXA4, ANXA9, AOC3, AOX1, AP2S1, APBB1, APCS, APOC3, APOC4, APOD, APOM, APPL2, ARAP3, ARB2A, ARFGEF3, ARHGAP23, ARHGAP24, ARHGAP44, ARHGAP6, ARHGEF16, ARHGEF17, ARHGEF26, ARHGEF37, ARID1B, ARL6, ARL8B, ARNT, ARPC1A, ARVCF, ASAH1, ASAP2, ASPA, ASS1, ATP1B1, ATP8A1, BANF1, BBS2, BCAM, BCAS1, BCKDHB, BDH2, BGN, BICDL2, BIN3, BKGD, BLVRB, BMP5, BNIP3L, BOK, BPNT1, BROX, BRPF3, BTD, C11orf52, C16orf89, C19orf53, C1QTNF7, C1orf116, CA1, CA2, CA3, CAB39L, CACNA2D2, CALCRL, CAMK2G, CAP2, CAPN2, CAPN8, CAPN9, CAPS, CASZ1, CAT, CAV1, CAVIN1, CAVIN2, CAVIN3, CBY1, CCDC102A, CCDC187, CCDC22, CCDC78, CCL14, CCN5, CD34, CD81, CDC42BPA, CDC42BPB, CDC42EP4, CDH1, CDH5, CDKN1B, CECR2, CELF2, CELSR1, CENPV, CEP120, CEP135, CEP57, CES1, CES2, CGNL1, CHIT1, CHRDL1, CIRBP, CIT, CKB, CLDN18, CLEC14A, CLIC2, CLIC3, CLIC5, CLIC6, CLINT1, CLMN, CLU, CLYBL, CMA1, CMPK1, CNRIP1, COA5, COBLL1, COL14A1, COL18A1, COL21A1, COL4A1, COL4A3, COL4A4, COL6A2, COL6A6, COMT, COP1, COQ6, COQ8A, CORO2A, CORO2B, CPA3, CPQ, CRACR2B, CRIP2, CROCC, CRTAC1, CRYAB, CRYL1, CRYM, CSRP1, CSRP2, CTDSP1, CTNNA1, CTNND1, CTSF, CTSH, CTSO, CXADR, CXCL17, CYB5R1, CYB5R2, CYB5R3, CYGB, CYTH2, CZIB, DAG1, DAPK2, DCAF6, DCN, DDAH1, DDAH2, DDI2, DENND2A, DENND2D, DES, DGKQ, DHRS3, DIAPH2, DKK2, DLG1, DLG3, DMD, DMTN, DNAH5, DNAI2, DNAI4, DNAJB13, DNALI1, DNPEP, DPT, DPYSL2, DSTN, DSTYK, DTNA, DTNB, DTX3, DTX4, DUOX1, DUOX2, DYNC2H1, DYNC2LI1, ECHDC1, EFEMP1, EFHC1, EHD2, EHD3, ELN, EMCN, EML1, EML2, ENGASE, EPB41, EPB41L1, EPB41L4B, EPB41L5, EPB42, EPHX2, EPM2A, EPS8L2, ERBB3, ERI3, ESD, EVPL, F12, F9, FABP4, FARP2, FAT4, FBH1, FBLN5, FBLN7, FBXW5, FCSK, FER, FERMT1, FERMT2, FERRY3, FGD4, FGF2, FHIP1B, FHL1, FHL5, FLOT2, FLRT3, FMO5, FOXA2, FRZB, FUCA1, GALE, GALT, GAS2L2, GATD1, GCC2, GDAP2, GDF10, GEM, GFOD1, GFUS, GIPC2, GKAP1, GLOD4, GLT8D1, GLYR1, GMPR, GMPR2, GNAZ, GNG7, GOLPH3L, GORAB, GPD1, GPD1L, GPX3, GSR, GSTA1, GSTA2, GSTA3, GSTM5, GSTT1, GUCY1A2, GUCY1B1, GYG2, H1-0, H1-10, H2AC1, H2AC20, HAAO, HAGH, HDAC5, HDAC6, HDGFL3, HDHD2, HEXA, HGD, HID1, HINT3, HMCES, HMCN1, HMGCL, HMGN2, HMGN4, HMGN5, HNMT, HP1BP3, HPCAL1, HSD17B6, HSD17B7, HSPA12A, HSPA12B, HSPB6, HSPB7, HSPG2, HYI, IDH1, IFT122, IFT140, IFT172, IFT20, IFT38, IFT46, IFT54, IFT57, IFT74, IFT80, IFT81, IFT88, IGSF3, IL33, ILK, IMPA2, IMPACT, IRF6, IRX2, IRX3, IRX5, ISOC1, ITGA7, ITGA8, ITGA9, ITIH5, ITPR1, ITPRID2, JAK1, KANK1, KANK2, KAT7, KCTD18, KEL, KIAA0319L, KIF13A, KIF13B, KIF16B, KLC4, KREMEN2, KRT4, KRT72, KRT75, KRT77, LAMA2, LAMA3, LAMB2, LANCL1, LDB3, LDHD, LDLRAP1, LECT2, LGALSL, LHPP, LIMCH1, LIMD1, LIMS1, LIMS2, LIPA, LIPH, LLGL2, LMCD1, LMNA, LMNB2, LMOD1, LPP, LRRC45, LRRC46, LRRC57, LTAP1, LTBP2, LTBP4, LZTFL1, MACROD1, MACROD2, MAGI1, MAGI2, MAGI3, MAMDC2, MAOA, MAOB, MAP2K3, MAPK3, MAPRE2, MAPRE3, MASP2, MAST2, MAST3, MAST4, MATN2, MCF2L, ME1, MECOM, MEGF6, MFAP4, MGLL, MGP, MINDY1, MIOS, MLF1, MLLT3, MLPH, MLST8, MMP23B, MMP28, MMRN1, MMRN2, MOB2, MOCS1, MPRIP, MPST, MSLN, MSRB2, MTFR1L, MTOR, MTR, MUC1, MUC6, MUSTN1, MYH10, MYH11, MYH14, MYLK, MYO1A, MYO1C, MYO1D, MYOZ1, N4BP2L2, NAAA, NAPA, NAPRT, NAXD, NBEAL2, NCALD, NCK2, NCKAP1, NDRG2, NEBL, NECTIN4, NEGR1, NEIL2, NEK7, NEO1, NFIA, NFIB, NHERF2, NHLRC3, NHSL2, NHSL3, NIF3L1, NIT1, NIT2, NME5, NMNAT3, NMRK1, NOSTRIN, NPNT, NPR3, NPRL3, NQO1, NR2C2, NR2F1, NR2F2, NRIP2, NSFL1C, NTN4, NUDT16, OCLN, ODAD3, ODAD4, ODF2, OFD1, OGN, OLFML1, OLFML3, OPHN1, OSBP2, OSBPL1A, OSCP1, OTC, PACRG, PACSIN2, PACSIN3, PALM, PALMD, PAPLN, PAPPA, PARD3B, PARK7, PARVA, PBLD, PBX1, PBXIP1, PCDH1, PCYOX1, PDE5A, PDLIM1, PDLIM2, PDZD11, PDZD2, PEAK1, PEBP1, PEBP4, PEF1, PEX16, PEX7, PGC, PGM5, PHIP, PHLDA3, PI16, PID1, PIK3C2B, PIK3CA, PKN2, PLA2G10, PLA2G1B, PLA2G2A, PLA2G4F, PLAC9, PLCB4, PLCD1, PLCH1, PLCL1, PLCXD3, PLD3, PLEKHA7, PLEKHH2, PLIN4, PLLP, PLVAP, PLXNA2, PLXNB2, PNMA2, PODN, POLI, POLR3H, PPBP, PPDPF, PPFIBP2, PPIP5K1, PPL, PPP1R12B, PPP1R12C, PPP1R13B, PPP1R14A, PPP1R21, PPP1R7, PPP2R5A, PRDM16, PRDX5, PRDX6, PRELP, PREX2, PRG4, PRKAA1, PRKAB1, PRKAG1, PRKAR2A, PRKAR2B, PRKCZ, PRKG1, PRKN, PRKRA, PRUNE1, PRXL2B, PSMD5, PTGDS, PTP4A1, PTP4A2, PTPN13, PTPN3, PTPRK, PTPRM, PTPRU, PXMP4, PYGB, PYGM, PZP, QSOX1, RAB17, RAB25, RAB27B, RABL2B, RALGAPA2, RAMP3, RAP1GAP, RBBP9, RBL2, RBP5, RBPMS, RBPMS2, RBSN, RERG, RFXANK, RGCC, RGL1, RGN, RILP, RIPK4, RMDN2, RNASE1, RNASE4, RNLS, RNPEP, ROBO2, RPS6KA1, RPS6KA2, RPS6KA5, RPS6KA6, RPTOR, RRAS, RRAS2, RSPH9, RSU1, RUFY3, SACK1E, SAXO2, SAXO6, SBF2, SBSPON, SCARA5, SCGB3A2, SCLY, SCN7A, SCUBE1, SCUBE2, SCYL3, SEC14L4, SELENBP1, SELP, SEPHS1, SEPSECS, SERGEF, SERPINA5, SERPINB6, SERPINC1, SERPINF2, SETMAR, SFTPA1, SFTPA2, SFTPB, SFTPD, SGSH, SGSM3, SH3BGRL2, SH3D19, SHMT1, SHROOM4, SIDT2, SIGIRR, SLC11A2, SLC22A3, SLC27A3, SLC44A2, SLC44A3, SLC44A4, SLC4A2, SLPI, SMAD2, SMARCC2, SMTN, SMYD3, SNCA, SNTA1, SNTB2, SNX30, SNX4, SNX5, SOD3, SORBS1, SORBS2, SORBS3, SOX13, SPA17, SPACA9, SPARCL1, SPATA6, SPNS2, SPR, SPTA1, SPTAN1, SPTBN1, SPTBN4, SRPX, SSC5D, ST6GALNAC1, STARD10, STAT3, STAT6, STK25, STK33, STX6, STX7, STXBP1, STXBP3, STXBP4, SULT1C2, SUSD2, SVEP1, SYNC, SYNE1, SYNM, SYNPO, SYNPO2, SYTL1, SYTL3, SZT2, TAGLN2, TAGLN3, TALDO1, TANC1, TAPT1, TAX1BP3, TBC1D17, TBC1D22A, TBC1D22B, TBC1D30, TBC1D8, TBCK, TBX2, TBX3, TBX4, TBX5, TEKT1, TEKT2, TGFBR2, TGFBR3, THRA, THSD4, THSD7A, TINAGL1, TIPE3, TJP2, TJP3, TKFC, TM7SF2, TM7SF3, TMEM163, TMEM175, TMEM63A, TMOD1, TMT1A, TNS1, TNS2, TNXB, TOLLIP, TOM1L2, TPPP, TPPP3, TPSB2, TPSD1, TRADD, TRAF4, TRAPPC4, TRIM68, TRIOBP, TSTD1, TTC21B, TTC38, TTC7B, TTR, TUB, UACA, UNC13B, USP12, USP40, USP54, USP6NL, UTRN, VAMP2, VEGFD, VILL, VPS13D, VPS45, VPS8, VSIG2, VWA1, VWF, WDR13, WDR19, WDR24, WDR35, WDR48, WDR59, WIF1, WWC1, WWP2, XPC, YPEL2, ZBTB16, ZBTB20, ZMYM4, ZMYND11

Column: NIHMS1666748-supplement-1666748_Supp_Data9.xlsx-Terms_with_Genes_up_Grade_Renal-Symbol
Caption: for each proteomic signature of grade or stage (Fig. 5a and Fig. S9 and **Supplementary Data 9**)
Genes (920): AAGAB, AARS1, ABCC1, ABCC2, ABCD1, ABCD3, ABCE1, ABHD12, ABHD16A, ABT1, ACACA, ACACB, ACBD3, ACBD5, ACOT8, ACOX3, ACSL3, ACSL4, ACSL5, ADAR, AGPS, AIFM2, ALDH18A1, ALG6, ALOX5, ANGPTL4, ANKLE2, ANO6, AP3B1, AP3B2, AP3D1, AP3S1, APBB1IP, APMAP, APOBEC3C, APOBEC3F, APOBEC3G, APOBR, APOL2, ARCN1, ARF1, ARF3, ARF4, ARF5, ARFGAP1, ARFGEF1, ARFGEF2, ARFGEF3, ARHGAP4, ARHGAP9, ARID3A, ARL1, ARMCX3, ARPC1B, ARPC4, ASPH, ATAD3A, ATAD3B, ATG9A, ATL2, ATP13A1, ATP1A1, ATP1A3, ATP1B1, ATP2A2, ATP2A3, ATP2C1, ATP6AP2, ATP6V0D1, AVL9, B3GAT3, B4GALT1, B4GALT4, B4GALT7, BAIAP2L1, BASP1, BCAP31, BCCIP, BET1, BET1L, BMS1, BOLA2, BPI, BPNT2, BRI3, BRIX1, BSG, BTK, BYSL, CACYBP, CAD, CALR, CAMP, CAND1, CANT1, CANX, CAPZA1, CARD11, CARS1, CASP3, CASP4, CASP6, CASP8, CBFB, CCDC47, CCNT1, CCPG1, CCZ1, CD44, CD48, CD5, CD63, CD74, CD82, CDCP1, CEBPB, CEBPZ, CEBPZOS, CEMIP2, CEP131, CEP55, CERS2, CERS5, CHD1, CHEK2, CHMP4B, CHORDC1, CHPF2, CHSY1, CHTOP, CIRSR, CISD1, CISD2, CKAP4, CLCC1, CLGN, CLIP1, CLPP, CLPTM1, CLPTM1L, CLTCL1, CNNM4, CNOT1, CNOT8, CNPY2, CNPY3, COG1, COG4, COG5, COG7, COG8, COL22A1, COLGALT1, COMT, COPA, COPB1, COPB2, COPG1, COPG2, COPZ1, CORO1A, CORO7, CPD, CPOX, CRTAP, CRYBG1, CSTA, CTSV, CUL2, CYBA, CYBB, CYRIB, DDOST, DDX10, DDX18, DDX20, DDX21, DDX27, DDX41, DDX54, DDX6, DENND2D, DENR, DERA, DERL1, DHCR24, DHFR, DHRS7B, DHX58, DIAPH1, DKC1, DNAJB11, DNAJB12, DNAJC14, DNAJC3, DNAJC5, DNAJC7, DNASE2, DOCK10, DOCK2, DOCK5, DOK3, DOP1B, DPP9, DRG1, DSP, DTX3L, EBAG9, EBNA1BP2, EDEM3, EEA1, EEF1D, EEF1G, EEF2, EFHD2, EIF2B1, EIF3A, EIF3B, EIF3C, EIF3E, EIF3F, EIF3I, EIF3K, EIF3L, EIF3M, EIF4A1, EIF4B, EIF4G1, EMC1, EMC7, ERAP1, ERGIC1, ERGIC2, ERGIC3, ERO1B, ERP29, ERP44, ERRFI1, ESF1, ETF1, FABP6, FAF2, FAM114A2, FAM162A, FAM20C, FAM3C, FASN, FCER1G, FCGR1A, FCGR2A, FCGR2B, FCGR3A, FERMT3, FGD3, FKBP11, FKBP4, FLAD1, FMNL1, FMNL2, FNDC3B, FTSJ3, FYB1, FZD6, G3BP1, G6PD, GAL3ST1, GALNT2, GALNT3, GALNT4, GALNT7, GANAB, GBA1, GBF1, GBP2, GBP3, GBP5, GCA, GCC2, GCN1, GDF15, GFPT1, GFPT2, GGCX, GHITM, GLRX3, GMIP, GNB1L, GNL2, GNPAT, GOLGA3, GOLGB1, GOLM1, GOLM2, GOLPH3, GOLPH3L, GORAB, GORASP2, GOSR1, GPAA1, GPBP1, GPX8, GRB2, GRPEL1, GSDME, GSPT2, GTPBP4, HACD2, HARS1, HARS2, HAVCR1, HCK, HDLBP, HEATR1, HK1, HK2, HK3, HKDC1, HLA-A, HLA-B, HLA-C, HLA-DMA, HLA-DMB, HLA-DQA1, HLA-E, HLA-G, HM13, HMGCS1, HMOX2, HNRNPAB, HPS3, HS2ST1, HSD17B4, HSD3B7, HSP90AB1, HSP90B1, HSPA13, HSPA4, HSPA5, HSPA8, HSPH1, HTATIP2, HVCN1, HYOU1, IARS1, ICAM1, ICAM3, IDE, IER3IP1, IFI16, IFI30, IFI35, IFIH1, IGF2BP1, IGF2BP3, IGF2R, IGFBP1, IL18, IL4I1, IMP4, IMPDH1, INO80B, IPO7, IRAK1, ITGAL, ITGAM, ITGAV, ITGAX, ITGB2, ITGB7, ITPR3, JAGN1, JPT1, KCNAB1, KCNAB2, KCTD3, KCTD5, KIAA0319L, KIDINS220, KIF1B, KIF21A, KIF2A, KIF3A, KIF5B, KIFAP3, KMO, KPNB1, KRI1, KRR1, KYNU, LAIR1, LARP1, LARP1B, LARP4, LARS1, LCP2, LETMD1, LGALS3BP, LGALS9, LILRB3, LILRB4, LIMK1, LIMK2, LMAN2, LMAN2L, LNPEP, LPCAT1, LPCAT2, LPCAT3, LPGAT1, LRRC59, LSP1, LTBR, LTV1, LY6E, LY75, LYN, M6PR, MAD2L1, MAGED1, MAGED2, MAGT1, MAN1B1, MAN2A1, MAN2A2, MANF, MAPKAPK2, MBOAT7, MCM5, MCM6, MCTS1, ME2, MET, METTL2B, MGAT1, MGAT2, MGST1, MIA3, MIEN1, MINPP1, MLEC, MMP14, MMS19, MNAT1, MNDA, MON1B, MON2, MOSPD2, MOV10, MPO, MRTO4, MSR1, MSTO1, MTDH, MYBBP1A, MYDGF, MYO1F, MYO1G, MYO9B, MYOF, NAA15, NAA25, NAA50, NAIP, NAMPT, NAP1L1, NAT10, NCEH1, NCF1, NCF2, NCF4, NCKAP1L, NCLN, NCS1, NDC1, NDUFAF6, NIFK, NIP7, NME1, NME2, NMI, NMT1, NNMT, NOB1, NOC2L, NOC3L, NOL11, NOL6, NOLC1, NOMO2, NOP14, NOP16, NOP2, NOP53, NOP56, NPC1, NPEPL1, NPM1, NPM3, NRBF2, NRDC, NSUN2, NT5C3A, NUCB1, NUCB2, NUDC, NUFIP2, NUP155, NUP205, NUP210, OAS2, OCIAD2, OCRL, OGFOD3, OLFM4, OS9, OSBPL3, OSBPL8, OSMR, OSTC, OTUD6B, OTULIN, P4HA1, P4HA2, P4HB, PABPC1, PABPC4, PAIP2, PAM, PAPSS2, PARN, PARP1, PARP14, PARP4, PARP9, PARVG, PCOLCE2, PDCD11, PDE10A, PDIA3, PDIA4, PDIA5, PDIA6, PDXDC1, PDZD8, PES1, PEX11B, PEX12, PEX13, PEX14, PGAM5, PGRMC2, PI4K2A, PI4KB, PIGK, PIGS, PIGT, PIGU, PKP3, PLA2G12B, PLAU, PLBD1, PLBD2, PLCB2, PLCH1, PLEK, PLEKHA5, PLIN3, PLOD1, PLOD2, PLOD3, PLP2, PLSCR1, PNKD, PNO1, POFUT2, POLD1, POLR3A, POLRMT, PON2, POP1, POP4, POR, PPA1, PPAN, PPIB, PRDX4, PRKCB, PRKCSH, PRKDC, PRRC1, PSME3, PSME4, PSMG1, PSMG2, PSTPIP1, PTGES, PTGES3, PTPN1, PTPN2, PTPN6, PTPN7, PTPRC, PTRH2, PUM3, PUS1, PVR, PWP2, PXMP2, PYCARD, PYCR1, PYCR2, QSOX2, RAB10, RAB1A, RAB1B, RAB22A, RAB24, RAB2A, RAB2B, RAB31, RAB32, RAB35, RAB3D, RAB3GAP1, RAB3GAP2, RAB42, RAB43, RAB4B, RAB6A, RAB6B, RAB8A, RAB8B, RAB9A, RAC2, RACK1, RANGAP1, RARS1, RBCK1, RBM28, RBM34, RCL1, RCN1, REEP5, RER1, RHEB, RHOC, RHOF, RHOG, RIC8A, RIOK2, RIPK2, RMDN3, RNASET2, RNF121, RNF213, RPAP3, RPF2, RPL10A, RPL13, RPL13A, RPL15, RPL17, RPL18, RPL18A, RPL21, RPL22L1, RPL24, RPL26, RPL26L1, RPL27, RPL3, RPL4, RPL5, RPL7, RPL7L1, RPL9, RPLP0, RPN1, RPN2, RPP30, RPS10, RPS13, RPS15A, RPS16, RPS18, RPS2, RPS25, RPS26, RPS27, RPS3, RPS3A, RPS4X, RPS5, RPS6, RPS7, RPS8, RPS9, RPSA, RRBP1, RRP12, RRP1B, RRP8, RRS1, RSL1D1, RTN1, RUFY1, RUFY3, S100A11, S100A9, SAMD9, SCAMP3, SCARB2, SCYL1, SDAD1, SDF2L1, SEC22A, SEC22B, SEC23B, SEC23IP, SEC24A, SEC24D, SEC61A1, SEC61B, SEC62, SEC63, SELENOK, SELENOS, SEMA3C, SEMA4A, SERPINB10, SERPINE1, SFN, SGPL1, SH3BGRL3, SIL1, SKAP1, SKAP2, SLC12A9, SLC15A4, SLC16A3, SLC1A5, SLC25A28, SLC25A32, SLC30A5, SLC30A6, SLC33A1, SLC34A2, SLC35B2, SLC35E1, SLC38A10, SLC39A11, SLC4A7, SLC60A2, SLC6A6, SLC7A5, SLC7A7, SLC9A9, SLFN13, SMC2, SMG1, SMG5, SMN1, SNAP23, SOAT1, SPATA2, SPCS2, SPCS3, SPINT1, SPINT2, SPP1, SPTY2D1, SQSTM1, SRA1, SRC, SRFBP1, SRP68, SRPRA, SRPRB, SSR1, SSR3, SSR4, ST3GAL1, STARD3, STAT1, STAT2, STAT3, STAT4, STC1, STEAP3, STIM1, STK4, STRAP, STT3A, STX10, STX16, STX5, STX6, STXBP2, SULF2, SULT1A1, SULT1A2, SYAP1, SYNGR2, TAOK3, TAP1, TAP2, TAPBP, TARS1, TARS2, TBC1D2, TBC1D22A, TBK1, TBL2, TBXAS1, TCIRG1, TCOF1, TCTN3, TELO2, TFB2M, TFIP11, TGOLN2, THEMIS2, TLR2, TM9SF2, TM9SF4, TMCO1, TMED10, TMED2, TMED3, TMED4, TMED5, TMED9, TMEM147, TMEM161A, TMEM165, TMEM179B, TMEM214, TMEM63A, TMEM63B, TMTC3, TMUB1, TMX3, TNFAIP8, TNPO3, TOMM40, TOMM7, TOR4A, TPD52, TPST1, TPST2, TRAFD1, TRAM1, TRIM16, TRIM25, TRIP12, TRIP13, TSLIG1, TSPO, TSR1, TTC1, TTYH3, TXLNA, TXNDC12, TXNDC9, TXNRD1, TYK2, TYROBP, UAP1, UBA6, UBASH3B, UBE3B, UBR4, UFC1, UGDH, UGGT1, UGGT2, UNC93B1, UPP1, URB1, USO1, USP30, USP9X, USP9Y, UTP18, UXT, VAMP7, VAMP8, VAV1, VDAC1, VDAC2, VEZT, VKORC1, VMP1, VNN2, VPS35, WDR36, WDR43, WDR75, WNK1, WNK3, XIAP, XPO5, XPOT, XPR1, XRN1, YARS1, YARS2, YIPF1, YIPF3, YIPF4, YIPF5, YIPF6, YKT6, YME1L1, YTHDC2, ZBTB7B, ZDHHC13, ZFPL1, ZMPSTE24, ZNF622

Column: NIHMS1666748-supplement-1666748_Supp_Data9.xlsx-Terms_with_Genes_dn_grade_Renal-Symbol
Caption: for each proteomic signature of grade or stage (Fig. 5a and Fig. S9 and **Supplementary Data 9**)
Genes (645): ABHD14B, ABI1, ABI2, ABL1, ACYP1, ADARB1, ADCY5, ADGRF5, ADGRL4, ADH5, ADIPOQ, ADIRF, AFAP1L1, AFAP1L2, AFG2A, AGFG2, AGO1, AGO3, AGRN, AK1, AK5, AKR7A2, AKT1, ALDH3A1, ALDH9A1, ALKBH4, AMOT, AMOTL1, ANKFY1, ANKRD10, ANKRD50, APBA1, APBB1, APBB2, APEX1, APPL1, ARAP3, ARHGAP17, ARHGAP24, ARHGAP31, ARHGAP42, ARHGAP5, ARHGAP6, ARHGEF12, ARHGEF17, ARHGEF40, ARHGEF7, ARID4A, ARL15, ARPC1A, ARPIN, ARVCF, ASAP2, ASMTL, ATG2B, ATP6V1G2, ATXN3, BAG1, BAG4, BAG5, BANF1, BBS1, BCAM, BRD3, BRF1, BSPRY, CA4, CABLES1, CACNA2D1, CADPS2, CALCRL, CALM1, CASKIN2, CAVIN1, CAVIN2, CAVIN3, CBX1, CBX6, CCDC102A, CCDC85B, CCDC85C, CD200, CD248, CD34, CD36, CD99L2, CDC42BPA, CDC42BPB, CDC42EP1, CDC42EP5, CDH13, CDH5, CDKN1C, CENPV, CEP112, CEP135, CEP170B, CEP44, CEP68, CFL2, CGGBP1, CHAMP1, CIRBP, CIZ1, CLASP2, CLASRP, CLEC14A, CLIC2, CMA1, CNN3, COL15A1, COL18A1, COL6A2, COMMD1, COPS7A, COPS9, CPA3, CPNE2, CREB1, CRIP2, CRK, CRMP1, CROCC, CRPPA, CRTC3, CRYL1, CRYM, CSPG4, CTBP1, CTDSPL2, CYGB, CZIB, DAB2IP, DAG1, DAPK3, DCLK2, DCP1A, DCTN1, DCTN2, DCUN1D4, DDAH1, DDAH2, DDT, DDX1, DGKH, DHX40, DIP2A, DLG3, DMD, DNAJC8, DOCK6, DOCK9, DPH6, DPYSL2, DTD2, DYNC1I2, DYNC2H1, E2F4, ECSCR, EFNB2, EHD2, EHD3, EHD4, EHMT2, EIF4E3, ELAC1, EML1, ENOPH1, ENTR1, EPB41L1, EPB41L5, EPC2, EPHB4, EPHX2, EPM2A, EPM2AIP1, EPN2, ERC1, ERF, ERG, ESAM, ESD, EXOC3L2, EXOC6B, EXOC7, F9, FABP4, FAM171A1, FARP1, FBXL3, FERMT2, FEZ2, FGD5, FGFR1OP2, FILIP1, FKBP1A, FKBP3, FKBP7, FLI1, FMNL3, FRMD3, FUBP3, GAB1, GABPB2, GGT5, GIPC2, GIT1, GLO1, GLOD4, GMPR2, GNG11, GOT1, GPHN, GRB10, GUCY1A1, GUCY1A2, GUCY1B1, H1-0, H2AC1, H2BC12L, H2BC3, HAAO, HABP4, HAMP, HCFC1, HDAC5, HDDC3, HDGFL3, HDHD2, HES1, HID1, HIP1, HMBOX1, HMGB1, HMGN5, HNRNPA3, HNRNPDL, HNRNPH2, HNRNPLL, HOXC10, HOXD8, HPF1, HPGDS, HRC, HSPG2, HTRA2, HYCC1, HYI, HYKK, ICAM2, IFITM3, IL33, ILK, IMPA2, IMPACT, INPP5A, IQSEC1, IRF2BP1, ISYNA1, ITGA1, ITGA6, ITGA7, ITGA8, ITPKB, JAM2, JAM3, JCAD, KANK2, KANK4, KHDRBS3, KIAA1217, KIF1C, KMT2A, KMT2B, KTN1, L3MBTL3, LAMA5, LAMB1, LAMB2, LAMC1, LANCL1, LBH, LDB3, LIMD1, LIMS2, LIN54, LIX1L, LLGL1, LLGL2, LMNA, LMNB2, LPP, LRRC32, LUZP1, LZTS1, LZTS2, MAGI1, MAMDC2, MAP2, MAP4K2, MAP4K5, MAPK12, MAPK3, MAPT, MARK1, MARK3, MATN2, MCAM, MCC, MCF2L, MECP2, MEF2A, MEF2C, MEF2D, MEIS1, METTL3, MIDEAS, MINDY2, MMRN2, MOCS3, MPI, MPRIP, MRTFB, MTA1, MTAP, MTFR1L, MTHFD1, MTMR12, MTSS1, MTURN, MYCT1, MYL3, MYO1C, MYO1D, MYOM1, MYOZ1, NAPRT, NAXD, NCBP3, NCK2, NCKAP1, NCKIPSD, NCOA7, NDRG2, NEGR1, NEK9, NELFA, NELFB, NELFE, NES, NFIA, NFIB, NFKB1, NFKBIA, NGLY1, NHEJ1, NHERF2, NHS, NHSL2, NID1, NID2, NKIRAS2, NMNAT1, NOS1, NOS3, NOSTRIN, NOVA1, NOVA2, NPY, NR2F1, NR2F2, NRF1, NRGN, NRIP2, NSMCE3, NT5C, NT5DC2, NTAN1, NTHL1, NTN4, NUDT14, NUDT15, NUMA1, NUMB, ODF2, OPHN1, OPLAH, OSBPL1A, OTUD7B, PACS2, PAFAH1B1, PAFAH1B2, PAGR1, PAIP2B, PALM, PALMD, PANK4, PAPLN, PARD3B, PARK7, PARVA, PAWR, PBX1, PBX2, PCBP1, PCGF2, PCIF1, PDCD4, PDE1B, PDE2A, PDE5A, PDGFD, PDGFRB, PDLIM2, PEAK1, PEAR1, PEBP1, PECAM1, PER3, PGM2, PGM5, PHC2, PHC3, PHF1, PHF2, PHLDB1, PI16, PIK3C2A, PIN1, PIP4K2B, PITPNC1, PKIG, PKN2, PLAT, PLCB3, PLCD1, PLCL1, PLEKHA7, PLPBP, PLPP3, PLVAP, PODXL, POLI, POLR2M, POU3F3, PPCDC, PPFIBP1, PPM1F, PPP1R12A, PPP1R12B, PPP1R12C, PPP1R13B, PPP1R3E, PPP1R9B, PPP3R1, PPP4R3A, PPP5C, PRKAR2A, PRKD1, PRKG1, PRPF40B, PRPSAP2, PRXL2B, PSIP1, PSMB7, PSMD5, PTGR2, PTK2, PTPRB, PTPRG, PURA, QDPR, R3HCC1, RABEP1, RABGAP1, RAD23B, RAI14, RALGAPA1, RALYL, RAMP2, RAPGEF2, RAPGEF3, RAPGEF4, RAPH1, RASA4, RASAL2, RASIP1, RAVER2, RBFOX2, RBM15B, RBM5, RBMS3, RBP7, RBPMS, RBPMS2, RBSN, RCBTB2, REN, RERG, RFLNB, RGCC, RGL2, RGN, RHBDF1, RING1, ROCK1, ROCK2, RSF1, RSU1, RTCB, RTRAF, S1PR1, SBF2, SCRN2, SENP8, SERPINA5, SESTD1, SETD3, SETMAR, SF3B2, SGSM3, SH2B1, SH3BGRL, SH3BP4, SH3D19, SHANK3, SHPK, SHROOM2, SHROOM4, SIK2, SLC44A2, SLCO2A1, SLIT3, SLMAP, SMAD4, SMC5, SMC6, SNRK, SNTA1, SNTB2, SNX15, SOD3, SORBS2, SORBS3, SOS2, SOX13, SOX6, SPATA18, SPIN1, SPTBN1, SRF, SRR, SRSF11, SRSF5, SSBP2, STRIP1, STRN, STRN3, STRN4, STXBP1, SUN1, SUSD2, SVIL, SWAP70, SYDE1, SYN2, SYNJ1, TACC1, TAF4, TAF9B, TANC1, TBC1D4, TBCEL, TBX2, TBX3, TCEAL1, TCEAL4, TCF4, TEAD3, TEF, TEK, TGFB1I1, TGFBR2, THAP11, THAP12, THTPA, THY1, TINAGL1, TJP1, TJP2, TLN1, TLN2, TMOD1, TMOD2, TNN, TNS1, TNS2, TNS3, TOM1L1, TOM1L2, TPK1, TPPP3, TPSAB1, TRAF6, TRIM3, TRIM32, TRIOBP, TRIP6, TSC22D1, TSEN54, TSLIG3B, TSLIG3C, TSR2, TTC5, TTC7B, UACA, UBXN7, UCHL3, UHRF2, UNC5B, URM1, USP48, USP6NL, UTRN, VCL, VPS37C, VWA1, WASF3, WDR20, WDR37, WRNIP1, WWC2, YAP1, YLPM1, ZBTB1, ZBTB16, ZBTB2, ZBTB40, ZFYVE21, ZHX1, ZMYND11, ZNF148, ZNF618, ZNF830, ZSCAN18
